Paper: PMC6789189
Gene lists read by software from the paper's tables and supplementary files (Rummagene). Names were converted to human gene symbols, whatever the organism studied; row order is not kept.

Column: WJSC-11-705.nxml--Name
Caption: were highly expressed in AECs. The markers expressed in AECs are listed in Table **3**  Stemness (upper)- and hepatic (lower) genes expressed in amniotic epithelial cellsCD9TJP1IGF2BP2KRT19GRB7KRT8Gene symbolApoMCPS1SLC51AIL6STACOX1RXRaMETABCC2CYP1A1
Genes (9): SERPINA1 POU5F1 LIN28A NANOG ACTB ALB AFP CYP3A4 SOX2

Column: WJSC-11-705.nxml--Gene_symbol
Genes (13): CPS1 KRT19 CD9 CYP1A1 IGF2BP2 MET SLC51A GRB7 TJP1 ABCC2 IL6ST KRT8 ACOX1
